Paper: PMC9354680
Gene lists read by software from the paper's tables and supplementary files (Rummagene). Names were converted to human gene symbols, whatever the organism studied; row order is not kept.

Column: DataSheet_2.xlsx-工作表1-Gene
Caption: genes were not enriched in any hormone receptor positive (ER/PR+) and HER2+ cohorts ( **Table S7**)  Click here for additional data file
Genes (22): ABL1, APC, BRCA1, BRCA2, CDH1, ERBB2, FBXW7, FGFR3, KDR, KIT, MAP2K4, MLH1, MSH2, NF1, NOTCH1, PIK3CA, PTEN, RB1, RET, RUNX1, SMO, TP53
